Paper: PMC10621888
Gene lists read by software from the paper's tables and supplementary files (Rummagene). Names were converted to human gene symbols, whatever the organism studied; row order is not kept.

Column: hs9-7-e976-s001.xlsx-Suppl_Table_S6-Gene
Genes (10): BTG2 MYD88 CARD11 CD37 CXCR4 PIM1 BTG1 TNFAIP3 CD79B TP53
